Source: Rummagene, which extracts columns of genes from supplementary tables. Genes are given as human symbols even where the study used another organism, and not in the table's order.

Genes (5): C9orf50 CLIP4 KCNQ5 SEPTIN9 WDR20
Column: ac5c01361_si_001.pdf-47-Name_of

Paper: PMC12138876
